Paper: PMC11277648
Gene lists read by software from the paper's tables and supplementary files (Rummagene). Names were converted to human gene symbols, whatever the organism studied; row order is not kept.

Column: life-14-00860.nxml-Table_1-Target
Genes (9): AIF1 CD36 CD68 CX3CL1 CX3CR1 GFAP SOCS3 TMEM119 TREM2
